Paper: PMC8461914
Gene lists read by software from the paper's tables and supplementary files (Rummagene). Names were converted to human gene symbols, whatever the organism studied; row order is not kept.

Column: 13045_2021_Article_1162.nxml--Genes_affected
Caption: 15 recurrent somatic mutations in MM with prognostic value from three large studies (Table **3**)  Common recurrent somatic mutations of prognostic significance [70–72]KRASTRAFTP53FAM463IRF4
Genes (8): CCND1, MAF, CCND3, MAFB, TP53, CKS1B, MYC, RB1

Column: 13045_2021_Article_1162.nxml--Pathway
Caption: 15 recurrent somatic mutations in MM with prognostic value from three large studies (Table **3**)  Common recurrent somatic mutations of prognostic significance [70–72]KRASTRAFTP53FAM463IRF4
Genes (8): DIS3, CYLD, EGR1, BRAF, NRAS, ATM, ATR, LTB
